Paper: PMC10592471 (part 5 of 6)
Source: Rummagene, which extracts columns of genes from supplementary tables. Genes are given as human symbols even where the study used another organism, and not in the table's order.

Column: NIHMS1912771-supplement-2.xlsx-NR2F1-Ind-Upregulated
Caption: 956 genes downregulated by AZA+atRA reprogramming compared with DMSO control in the siScr group (**Table S1**)
Genes (1148): ABCA1, ABHD10, ABHD14B, ABI2, ABRAXAS1, ACAA2, ACACA, ACAD11, ACADVL, ACAT2, ACBD3, ACER3, ACOT7, ACP1, ACSF2, ACSL1, ACSL3, ACSL4, ACSS2, ACTN1, ACTR2, ACYP1, ADAM15, ADAMTS16, ADAMTS6, ADARB1, ADGRB2, ADORA2B, ADTRP, AGAP2, AGPAT4, AHCYL1, AIM2, AKAP12, AKR1B1, AKR1C1, AKR1C3, ALDH1A3, ALDOA, ALDOC, ALOXE3, ALPK1, ANGPT1, ANGPTL4, ANKH, ANKRD27, ANKS6, ANXA10, ANXA2R, ANXA7, AOC2, AOC3, AP1S2, AP2A1, AP2M1, AP3M2, AP3S1, APBB2, APEX2, APLP2, APMAP, APOBEC3B, APPL1, ARB2A, ARCN1, AREL1, ARF4, ARFGAP1, ARFIP2, ARG2, ARHGAP24, ARHGAP26, ARHGAP30, ARHGDIB, ARHGEF3, ARID5A, ARL14EPL, ARL4A, ARL4C, ARL5B, ARMC9, ARPC1A, ARPC1B, ARPC2, ARPC3, ARPC5, ARRB2, ARTN, ASB1, ASGR1, ASIC1, ASNS, ATF4, ATF5, ATF6, ATG12, ATG13, ATG16L1, ATG16L2, ATL2, ATOSB, ATP13A2, ATP1A3, ATP1B1, ATP5MJ, ATP6AP2, ATP6V0D2, ATP8B1, ATP9A, ATXN2L, AZI2, AZIN2, B4GALT4, BBLN, BBS2, BBS9, BCAP29, BCAS4, BCL10, BCL2L13, BCL3, BDH2, BET1L, BHLHE40, BICDL1, BIK, BMP1, BMP6, BORCS5, BRIX1, BRK1, BRSK1, BRWD3, BTBD1, BTG1, BTN3A1, BUD23, C11orf68, C12orf57, C18orf54, C1QTNF1, C1orf174, C1orf198, C1orf21, C4orf46, CA11, CA5B, CAB39, CABP1, CACNA2D4, CALD1, CALM1, CALR, CAPN5, CARD8, CARS1, CASP3, CAT, CBR4, CCDC14, CCDC186, CCDC30, CCDC69, CCDC71L, CCL20, CCL5, CCM2, CCNE1, CCNG1, CCNH, CCNI, CCZ1, CD37, CD46, CDA, CDC50A, CDH4, CDK1, CDK5RAP1, CDKN2B, CDKN2D, CDR2L, CEBPG, CEP44, CEP57, CEP85, CFAP58, CHCHD2, CHCHD6, CHEK2, CHMP1B, CHMP5, CHMP7, CHN1, CHP1, CHPF, CHST11, CHST7, CIAO1, CIB1, CKAP4, CKS2, CLDND1, CLIC4, CLINT1, CLIP4, CLMB, CLMN, CMC4, CNGA1, CNN2, CNN3, CNOT8, COA1, COA8, COG5, COG6, COL6A3, COMMD10, COPA, COPB2, COPG1, COPS6, COQ2, CORO1A, COX11, COX6B1, COX7A2, COX7A2L, COX7C, COX8A, CPED1, CPT1A, CPT1C, CRACD, CRBN, CRY2, CSF3, CSNK2A1, CSRP1, CSRP2, CSTA, CTH, CTHRC1, CTNNA1, CTNND1, CTSB, CTSC, CUL4B, CYFIP1, CYP26B1, CYP51A1, DAB2, DAP, DCP2, DCTN4, DDIT3, DENND4C, DERA, DERL1, DESI1, DGKD, DHCR7, DHRS3, DIP2C, DLC1, DLG3, DLG4, DLGAP4, DMKN, DNAJB11, DNAJB5, DNAJC1, DNAJC21, DNAJC24, DNAJC6, DNM1L, DOCK11, DOCK5, DPM2, DPP3, DRC9, DTNB, DUSP1, DUSP6, DYNC1I2, DYRK4, DZIP3, EAF2, ECE1, ECH1, ECHDC1, ECI2, ECM1, EDA, EDRF1, EEF1B2, EFL1, EFNA4, EFNB2, EGR3, EHBP1L1, EHF, EIF1, EIF1B, EIF2AK1, EIF2S2, EIF3H, EIF4A1, EIF4EBP1, ELP5, EMC2, EML5, ENTPD4, EPRS1, ERG28, ERGIC1, ERLEC1, ERMP1, ERO1B, ESM1, ESRP1, ETFDH, ETV5, ETV6, EXOC4, EXOSC4, EXTL2, EXTL3, EZH2, FADS1, FAM114A1, FAM131A, FAM149B1, FAM167A, FAM177A1, FAM20B, FAM234B, FAM89B, FAP, FBXO11, FBXO22, FBXO30, FBXO32, FCHSD2, FCRLA, FCRLB, FDFT1, FDPS, FDX1, FGF2, FHL2, FIG4, FILIP1, FKBP10, FLNB, FLOT1, FLYWCH2, FOSL1, FOXC2, FRRS1, FUNDC2, FUT8, FXYD5, FYN, FZD4, GAB2, GALNT10, GALNT11, GALNT12, GCH1, GCNT1, GDF15, GDI1, GDPD5, GFI1, GFPT1, GHITM, GJA1, GJB2, GLCE, GLG1, GLRX, GM2A, GMIP, GNAO1, GNAS, GNG11, GOLGA5, GOLGA7B, GOLM1, GOLT1B, GORASP2, GOSR2, GOT1, GPAM, GPAT3, GPN1, GPR107, GPR153, GPR161, GPR3, GPSM3, GPT2, GPX1, GRAMD1C, GSKIP, GSN, GSTO1, GTF2E2, GTF3A, GTF3C3, GTPBP8, GUCY1A2, GXYLT2, GZF1, HABP4, HACE1, HADHA, HADHB, HAUS6, HBS1L, HCAR2, HCLS1, HCN2, HEBP1, HES1, HIBADH, HINT3, HJURP, HLTF, HMBOX1, HMGA1, HMGCR, HMGN4, HOXA1, HOXA3, HOXA4, HOXA5, HOXC10, HPCAL1, HPS3, HPSE, HSD11B1, HSD17B7, HSDL2, HSPA5, HUS1, ID1, IDH1, IDH3B, IDI1, IDS, IER2, IER3IP1, IER5L, IFFO2, IFNGR2, IFRD1, IFT20, IFT80, IGF2BP2, IGFBP6, IGFN1, IGSF8, IGSF9B, IL13RA1, IL20RB, IL23A, IL27RA, IL31RA, IL33, IL33R, IL7, ILF2, ILRUN, IMMT, IMPA1, INHBA, INHBE, INO80C, INSIG2, INSYN2B, INTS10, INTS4, INTS8, IRF2BPL, ISCU, ISG20, ITGA1, ITGA5, ITGB1, ITM2C, ITPKA, ITPR1, ITPRIP, IVNS1ABP, JAK1, JAK2, JARID2, JAZF1, JTB, KCNMB4, KDELR2, KDELR3, KDR, KGD4, KHDC4, KIAA0513, KIF21B, KIF3C, KLC4, KLF10, KLF7, KLHDC10, KLHL2, KLHL24, KLHL5, KLHL7, KPNB1, KRT10, KRT15, KRT34, KRT79, KRT8, KRTAP2-3, KYAT1, LAMA4, LAMB1, LANCL1, LARP6, LARS1, LAS1L, LAT, LCA5, LCMT1, LCN1, LCP1, LDAF1, LEPROTL1, LIF, LIMK1, LMAN1, LMO4, LONRF1, LOXL2, LPAR2, LPXN, LRATD2, LRP8, LSM11, LSM12, LTA4H, LTBP1, LTBP3, LTBP4, LYPLA1, LYSET, MAGED1, MAGED2, MANF, MAOA, MAP3K13, MAP3K4, MAP3K5, MAP3K7, MAP3K9, MAP4K2, MAP4K4, MAPT, MARCHF5, MARCKS, MARF1, MARS1, MB21D2, MBD5, MBNL2, MCF2L2, MCRIP1, MCU, MDFIC, ME2, MEAK7, MED8, MEI1, MEIS3, METAP1, METTL4, METTL9, MEX3B, MFAP2, MFF, MFGE8, MGAT5, MID1IP1, MINPP1, MKRN1, MKRN2, MLEC, MLLT3, MLX, MMD, MMP1, MMP13, MMP9, MMUT, MNAT1, MON1B, MOSPD2, MPC2, MRC2, MRPL17, MRPL32, MRPS15, MRPS6, MSMO1, MSN, MSX1, MT-CO1, MT-ND6, MT2A, MTHFD1L, MTHFD2, MTMR11, MTO1, MTPN, MTRF1L, MTSS1, MTX2, MUC20, MVD, MYL12A, MYL12B, NACC1, NAMPT, NARF, NARS1, NBDY, NBL1, NBPF10, NBPF14, NCBP2, NCKAP1L, NDE1, NDEL1, NDUFA12, NDUFB4, NDUFS4, NECTIN1, NEU3, NFKBIA, NFYC, NIPSNAP1, NLRC4, NLRP3, NMT2, NOC3L, NOL4L, NOS1AP, NOTCH2, NOTCH2NLA, NOTCH2NLB, NPC1, NPTXR, NQO2, NR4A2, NRIP1, NRIP3, NRP2, NSFL1C, NTAQ1, NTMT1, NTNG2, NTPCR, NUDCD1, NUF2, NUS1, NXT1, OAF, OCIAD2, ODF2, OLAH, OPN3, OPTN, ORC3, ORMDL1, OSBP, OSBPL2, OSBPL6, OSBPL7, OSBPL8, OSBPL9, OSCAR, OSGIN2, OSTF1, OTUD3, OXR1, PAK1, PAK3, PAPPA2, PAPSS1, PAQR3, PAQR4, PAQR8, PARP2, PCK2, PCNX2, PCOLCE2, PCYOX1L, PDE3A, PDE5A, PDIA6, PDK3, PDLIM4, PDZD11, PEDS1, PELO, PFKFB4, PFN2, PGAP1, PGD, PGM2, PGM3, PGPEP1, PHACTR1, PHC1, PHC2, PHF1, PHF21A, PHF8, PIGU, PINK1, PINX1, PIP4P2, PISD, PITPNC1, PJA1, PLA2G4A, PLAT, PLAU, PLAUR, PLCD1, PLEKHH2, PLGRKT, PLK3, PLPP5, PLS1, PLXNA2, PMEPA1, PMM1, PNPLA3, POC1B, PODXL, POFUT2, POGLUT2, POLB, POLD4, POLR2C, POLR2G, POLR2K, POLR3D, POPDC2, PPA2, PPARD, PPID, PPIL3, PPM1G, PPP1CC, PPP1R11, PPP1R21, PPP1R26, PPP2R2D, PPP2R5D, PPP4R4, PRAF2, PRDX5, PREP, PREX1, PRIM2, PRKAB2, PRKAG2, PRKCI, PRKRA, PRNP, PROS1, PRRC1, PRSS22, PRSS23, PRSS53, PSAP, PSAT1, PSD3, PSMA1, PSMA5, PSMA6, PSMD2, PSME2, PTGES, PTGFR, PTGIR, PTHLH, PTK2, PTK7, PTPN7, PTPRS, PTPRU, PXK, PXN, PXYLP1, PYGB, QPCTL, QTGAL, QTMAN, R3HDM1, RAB11A, RAB2A, RAB2B, RAB31, RAB39B, RAB3A, RAB3IP, RAB43, RAB4B, RAB5A, RAB5B, RAB6A, RAC2, RAD1, RAI14, RALGPS2, RANBP9, RAPGEF5, RARB, RARS2, RASA4, RASA4B, RASGRP3, RBBP4, RBCK1, RCN1, RCN3, RDH11, RECQL, RETREG3, RFFL, RFLNB, RFTN1, RFX8, RGPD5, RGS4, RHOF, RHOT1, RIDA, RINT1, RIPK2, RNASE4, RND1, RNF181, RNF20, RNF207, RNF215, RNF43, RNGTT, RNPEP, RP1L1, RPL22L1, RPL39L, RPL4, RPLP0, RPN1, RPS11, RPS27, RPS29, RPS6KA3, RSAD1, RSL24D1, RTF2, RTN2, RTN3, RTRAF, RUFY3, RUMY4, RUNX2, S100A10, S1PR1, S1PR2, SAMD9, SARS1, SAT1, SBF2, SBSN, SCD, SEC13, SEC22B, SEC23A, SEC24D, SEC31A, SEC61G, SEM1, SEMA4B, SEMA7A, SEPTIN6, SERGEF, SERPINA9, SERPINB1, SERPINE2, SESTD1, SEZ6L2, SFN, SH2B3, SH2D2A, SH3KBP1, SH3RF1, SIGIRR, SIGLEC15, SIGLEC9, SIPA1L1, SIRPB1, SKAP2, SLC11A2, SLC14A1, SLC20A1, SLC25A1, SLC25A26, SLC25A3, SLC25A37, SLC25A40, SLC25A5, SLC26A6, SLC31A1, SLC35E1, SLC36A4, SLC38A12, SLC39A10, SLC39A8, SLC39A9, SLC41A1, SLC44A1, SLC66A3, SLC9A7, SLCO1B3, SLF2, SLFN5, SLITRK6, SMCO4, SMIM10L1, SMIM14, SMIM3, SMYD2, SNAI2, SNAPC3, SNRPG, SNRPN, SNX30, SOX4, SPANXB1, SPICE1, SPOCD1, SPOCK1, SPP1, SPRY4, SPTSSA, SQLE, SRA1, SREBF2, SRGAP2B, SRGAP2C, SRGN, SRP54, SRP72, SRPK1, SRPX, SRPX2, SRSF4, SS18L1, SSBP3, ST3GAL4, STAM2, STARD3, STARD3NL, STARD4, STEAP2, STIM1, STIMATE, STK17A, STK24, STK38L, STK39, STMN3, STN1, STRA6, STRAP, STX10, STX16, STX1A, STXBP1, SUCLG2, SUDS3, SUN3, SUPT20H, SUPT3H, SUPT7L, SYCE3, SYN1, SYTL3, TAF7, TAGLN3, TANK, TAOK3, TBC1D1, TBC1D10A, TBC1D2, TBC1D20, TBC1D7, TBC1D8B, TCAF1, TECPR1, TEF, TES, TFAP2A, TFPI, TFPI2, TGIF1, TGOLN2, TIMP1, TIMP2, TINF2, TIPRL, TMC6, TMED3, TMED4, TMED7-TICAM2, TMED9, TMEM131L, TMEM135, TMEM156, TMEM165, TMEM167A, TMEM167B, TMEM214, TMEM219, TMEM230, TMEM39A, TMEM41B, TMEM44, TMEM71, TMEM8B, TMEM9, TMLHE, TMTC2, TMX3, TNFAIP6, TNFRSF10B, TNFRSF10D, TNFRSF1A, TNFRSF6B, TNFRSF9, TNFSF8, TNIP1, TNNT1, TOM1L1, TOX2, TP53INP2, TPGS2, TPM4, TPMT, TPT1, TRAPPC11, TRAPPC6B, TRIB3, TRIM45, TRIML2, TRMT2B, TRNT1, TSG101, TSPAN13, TSPAN14, TTC3, TTC39C, TTC9C, TTLL7, TUBE1, TWF2, TWIST1, TXNDC12, TXNDC5, UBE2D1, UBE2F, UBE2I, UBE2T, UBXN4, UCHL3, UFL1, UFM1, UHRF2, UMAD1, UNC119, UQCRC1, UQCRC2, USF1, USP11, USP21, USP25, USP48, UXS1, VCL, VEGFA, VEPH1, VKORC1, VLDLR, VMA22, VMP1, VPS26B, VPS37A, VRK2, VWA8, WARS1, WBP1, WDFY1, WDR13, WDR41, WIPI1, WSB2, WWTR1, XPOT, XRRA1, YIF1A, YIPF2, YIPF5, YME1L1, ZBTB14, ZC3H6, ZCCHC17, ZCCHC24, ZDHHC13, ZDHHC24, ZHX1-C8orf76, ZMAT2, ZNF185, ZNF550, ZNF672, ZNF699, ZNF766, ZNF92, ZPR1, ZRANB1, ZUP1, ZYX

Column: NIHMS1912771-supplement-2.xlsx-NR2F1-Ind-Downregulated
Caption: 956 genes downregulated by AZA+atRA reprogramming compared with DMSO control in the siScr group (**Table S1**)
Genes (868): AASDHPPT, ABCA13, ABCC2, ABCF1, ABHD17C, ABHD5, ABI3BP, ABL2, ABLIM3, ACADSB, ACAT1, ACOX2, ACP2, ACTRT3, ADAM12, ADAMTS1, ADAP2, ADAT3, ADCY9, ADI1, ADPRS, AEBP2, AHCTF1, AHNAK, AHNAK2, AHR, AJUBA, AKR1E2, ALDH4A1, AMD1, AMDHD2, AMIGO1, AMIGO2, AMMECR1, AMMECR1L, AMOTL2, ANAPC13, ANK3, ANKEF1, ANKFY1, ANKRD10, ANKRD12, ANKRD28, ANKRD34A, ANKRD36, ANKRD36C, ANKRD50, ANKRD54, ANLN, ANTXR2, AP1M2, AP3D1, APC, ARC, AREG, ARFRP1, ARHGAP1, ARHGAP12, ARHGAP17, ARHGAP18, ARHGAP27, ARHGAP39, ARHGDIA, ARHGEF10, ARHGEF11, ARHGEF28, ARHGEF35, ARHGEF39, ARID5B, ARMC5, ARMC6, ARMCX6, ARNT2, ARPIN, ARRDC4, ASF1B, ATAD3B, ATF6B, ATP2B1, ATP5MF-PTCD1, ATP6V0A1, ATP6V1C1, ATRIP, B3GALT6, B4GALT5, BAG1, BAG3, BAX, BBS1, BCDIN3D, BCL7A, BCOR, BDKRB1, BDP1, BEST3, BLOC1S3, BLTP3A, BMPER, BOP1, BRCA1, BRD2, BROX, BTBD6, C10orf90, C12orf43, C1R, C1orf105, C3orf52, C6orf58, C8orf58, CAD, CALB2, CANX, CARS2, CAV1, CBX6, CC2D2A, CCAR1, CCDC138, CCDC142, CCDC18, CCDC71, CCDC86, CCDC97, CCN3, CCND1, CD109, CD163L1, CD47, CDC42EP2, CDC42EP3, CDK15, CEBPA, CENPB, CENPM, CENPS, CEP164, CEP19, CEP250, CFAP251, CFAP44, CFL2, CHAMP1, CHD8, CHIC2, CHML, CHMP6, CHST3, CHTF8, CITED2, CLBA1, CLCN7, CLDN14, CLN6, CLPTM1L, CMTR2, COA7, COG8, COL4A6, COL5A2, COL8A1, COQ8A, COQ9, CORO1C, CPEB2, CPLX1, CPNE7, CPSF7, CREBRF, CRIM1, CRYBG1, CSGALNACT2, CSPP1, CSRNP1, CTDSP1, CTNS, CTSD, CUEDC1, CWC25, CXCL5, CYB5D2, CYB5R1, CYP1B1, CYP4V2, CYREN, DAG1, DAGLB, DCAF4, DCAF6, DCLK2, DDI2, DDRGK1, DDX20, DDX28, DDX31, DDX39A, DDX3X, DDX5, DEGS1, DENND5B, DET1, DGCR8, DHFR, DHRS13, DHRS4, DHX30, DHX33, DHX34, DHX9, DIDO1, DLAT, DMXL1, DNAAF5, DNAJC11, DNAJC16, DNAJC17, DNAJC30, DNAJC5, DNTTIP2, DOCK4, DOCK9, DOLK, DOP1A, DPF3, DPH1, DSEL, DST, DUSP10, DUSP14, DUSP28, DYNC2H1, DYRK1A, DYRK3, E2F2, E2F7, EBNA1BP2, EEPD1, EFNA5, EFNB1, EFR3A, EGFR, EGLN1, EGLN2, EI24, EIF4EBP2, EIF4G1, ELAC2, EML6, ENKUR, ENOSF1, ENTPD7, ENTR1, EP300, ERC1, ERF, ERRFI1, ESF1, ETS2, EVA1A, EVC, EWSR1, EXOSC5, EXOSC6, F3, FAM111B, FAM13B, FAM171B, FAM241A, FAM50B, FAM53A, FAM53C, FAM86B1, FDX2, FEM1A, FER, FHIP1A, FICD, FJX1, FLCN, FLRT2, FMN1, FMNL2, FNIP1, FNIP2, FOS, FOXD1, FOXO3, FOXP1, FOXQ1, FOXRED2, FRMD6, FRYL, FSAF1, FTL, FUS, FXN, FZD2, FZD7, FZD8, GAR1, GAS2L3, GCDH, GCFC2, GCLC, GEMIN4, GEN1, GFUS, GINS2, GINS3, GJC1, GK, GNPDA1, GOLGA1, GPATCH3, GPATCH4, GPR176, GPR39, GRWD1, GTF2A1, GTF3C4, GYS1, H1-2, H2AC6, H2BC8, H4C14, H4C8, H4C9, HAPSTR1, HAS2, HDDC3, HEATR1, HECW2, HELZ, HEXB, HGH1, HGSNAT, HIC1, HIPK2, HIPK3, HIRIP3, HIVEP1, HK2, HLX, HMGA2, HMMR, HMOX2, HNRNPM, HNRNPR, HNRNPU, HPS6, HRAS, HRC, HRH1, HS1BP3, HSPA1A, IER5, IFI27, IFIT2, IFIT3, IFRD2, IFT22, IFT46, IFT56, IGFBP3, IGFLR1, IL24, IL6, IL6R, IL6ST, IMP3, INO80, IP6K1, IPO4, IQCE, IRGQ, IRS1, ISM1, ITGA10, ITGA6, ITGBL1, ITPRIPL2, JAGN1, JMY, JUN, KANSL1, KAT6A, KCNQ5, KCTD3, KDM2A, KDSR, KHK, KIAA0586, KIAA0753, KIAA1671, KIDINS220, KIF13A, KIF13B, KIF17, KIF24, KIFC3, KIRREL1, KLF5, KLF6, KLHL21, KRI1, KRT80, L3MBTL2, LAMP1, LARP1, LATS1, LATS2, LENG9, LGR4, LMLN, LMNA, LOX, LPAR3, LPIN1, LRIG1, LRRC45, LRRC58, LRRC73, LRRC8E, LSM14B, LSS, LTV1, LUC7L2, LURAP1L, LY6K, MACF1, MAD2L1BP, MAEA, MAMLD1, MAP1A, MAP7D3, MARCHF4, MAT2A, MAVS, MBP, MCAT, MCM2, MCOLN1, MDM2, MED11, MED13, MED22, MEPCE, MGA, MGME1, MICAL2, MICAL3, MID1, MLLT1, MMP15, MOB3A, MOCS3, MOK, MRM2, MRPL1, MRTO4, MSANTD3-TMEFF1, MT1E, MTCH2, MTCL1, MTDH, MTHFR, MTRFR, MUL1, MYBL2, MYC, MYEOV, MYL4, MYO16, MYO18A, MYOF, MYOM2, NAA30, NABP1, NAF1, NAT10, NAV3, NBPF1, NBPF12, NBPF26, NBPF8, NCAPH2, NCOA3, NEDD4, NEK4, NF2, NHLRC2, NIP7, NIPAL3, NME6, NOG, NOP14, NOP2, NOP56, NOP58, NOP9, NOS3, NQO1, NRP1, NTSR1, NUCLEOLIN, NUDT19, NUP153, NXF1, ODC1, OGFR, OLFML3, ORAI2, OSMR, OTUD1, OTUD7B, OXSR1, PABPC4, PAFAH2, PALM2AKAP2, PARS2, PBRM1, PC, PCDHGA12, PCGF6, PCLO, PCNT, PDE4DIP, PDPR, PDRG1, PEA15, PES1, PFAS, PGF, PHF23, PHRF1, PIEZO1, PIGW, PITPNA, PKIG, PKMYT1, PLA2G15, PLAGL2, PLEC, PLXNA3, PMAIP1, PMFBP1, PMVK, POFUT1, POLA1, POLR1A, POLR2L, POLR3H, POP1, POR, PPAN, PPIF, PPM1D, PPP1R10, PPP1R15A, PPP1R3B, PPP4R1, PPRC1, PRCC, PRDM4, PRDM8, PRKAR2A, PRMT2IP, PRMT3, PRMT6, PRRX1, PSD4, PSEN2, PSKH1, PSMB10, PSPC1, PUM1, PURA, PWWP3A, PYCR3, QDPR, QSER1, RAB35, RAB36, RAB7B, RALA, RANBP2, RAP1GAP2, RAP2B, RAPGEF1, RAPGEF6, RASAL2, RASGRF1, RBAK, RBL1, RBM12, RBM12B, RBM25, RC3H1, RCC1, RELCH, RENBP, RESF1, REXO4, RGMB, RGS19, RHBDD3, RHOB, RHPN2, RIMBP3, RIN2, RIOX2, RIPK1, RLF, RMND5B, RNF115, RNF149, RPA2, RPL7L1, RPRD2, RPS6KA4, RPTOR, RPUSD1, RRAGC, RREB1, RRP12, RRS1, RUVBL1, S100A2, SACK1G, SACS, SAFB, SAMD3, SAMD4A, SAMHD1, SASH1, SCAF8, SCARB2, SCLY, SCYL3, SERINC2, SERPINB10, SERPINB2, SERTAD1, SERTAD2, SETD1A, SETD1B, SETD2, SETMAR, SF3B4, SFPQ, SFR1, SFXN2, SGK1, SGSH, SH2D5, SH3PXD2B, SHC3, SLC19A1, SLC22A1, SLC23A2, SLC25A10, SLC25A13, SLC25A22, SLC25A38, SLC26A11, SLC29A1, SLC2A1, SLC30A1, SLC37A4, SLC38A1, SLC38A2, SLC38A7, SLC38A9, SLC3A2, SLC43A3, SLC4A2, SLC7A11, SLC9B2, SLIT2, SLTM, SMAD1, SMAP2, SMC1A, SMDT1, SMG8, SNAPC1, SNRNP25, SNX4, SOAT1, SON, SOWAHC, SOX1, SPECC1L, SPHK2, SPNS1, SPRY2, SRGAP1, SRSF1, SRSF2, SRSF3, SRSF6, SSPN, STARD13, STARD9, STC2, STEAP3, STPG1, STX3, SUGP1, SUPT6H, SURF6, SWAP70, SYNCRIP, SYNE1, SYNJ2, TACO1, TAF4, TAF4B, TBC1D4, TBCD, TCF4, TCTN2, TENM3, TENT5B, TERT, TET3, TEX10, TFAP4, TFDP1, TGFBR2, TGS1, THAP12, THRAP3, TICAM1, TIGD5, TIGD6, TIMM13, TIPARP, TJP2, TLR3, TMEM18, TMEM185B, TMEM200A, TMEM201, TMEM250, TMEM41A, TMEM80, TNC, TNFAIP3, TNFSF9, TOB1, TONSL, TP53BP2, TPD52L2, TRA2B, TRAK2, TRIM21, TRIM25, TRIM54, TRIM56, TRIM63, TRIP11, TSC22D1, TSC22D2, TSEN2, TSPAN10, TTLL12, TUBB4B, TWNK, TXLNB, UAP1L1, UBAP2, UBASH3B, UBE2J2, UBTF, UBXN11, UBXN8, UHRF1, URB1, URGCP, USP31, USP40, USP42, USP53, USP54, UTP14A, UTP15, UTP20, VAPB, VEGFC, VGF, VKORC1L1, VPS18, VPS37B, WASHC2C, WDR3, WDR33, WDR35, WDR43, WDR6, WDR62, WDR73, WDR81, WDR82, WDR90, WNT10B, WTAP, WWC1, WWP2, YTHDC1, YTHDF2, YWHAG, ZBTB2, ZBTB38, ZBTB45, ZC3H12C, ZC3H4, ZC3H7A, ZC3H7B, ZCCHC14, ZCCHC8, ZFHX3, ZFP36L2, ZFP41, ZFX, ZFY, ZFYVE26, ZIC2, ZKSCAN2, ZMPSTE24, ZNF142, ZNF17, ZNF200, ZNF202, ZNF212, ZNF281, ZNF296, ZNF316, ZNF319, ZNF324, ZNF395, ZNF407, ZNF436, ZNF446, ZNF473, ZNF507, ZNF512B, ZNF526, ZNF532, ZNF543, ZNF546, ZNF557, ZNF574, ZNF622, ZNF623, ZNF629, ZNF638, ZNF696, ZNF707, ZNF747, ZNF75A, ZNF764, ZNF778, ZNFX1, ZNHIT2, ZNRF3, ZSCAN5A, ZZZ3

Column: NIHMS1912771-supplement-2.xlsx-NR2F1-Dep-Upregulated
Caption: 956 genes downregulated by AZA+atRA reprogramming compared with DMSO control in the siScr group (**Table S1**)
Genes (80): ACP7, ADM, AKT3, ANXA1, ARL1, BOD1, C3, CALU, CAPZA1, CCDC80, CCND3, CD274, CXCL2, CXCL3, CXCL8, CYRIB, DDIT4, DDX3Y, DLG1, DNAH10, DPYSL3, ESYT2, G3BP2, GBE1, HMOX1, HOXB9, HSP90AA1, HTD2, IL1A, IL1B, INSIG1, ITPRID2, KLF2, KRT33B, LAMB3, MAP2K4, MAP3K20, MATR3, MBOAT2, MCFD2, MCL1, MET, MSRB3, MYCT1, NDRG1, NGRN, NRBF2, NT5E, PGM1, PIP4K2A, PLS3, POC1B-GALNT4, PPP2R1B, PTPN1, PTPRZ1, RABGGTB, RASSF8, RBPJ, RGPD6, RND3, RTN4, S100A6, SCRN1, SEC14L2, SEPTIN10, SERPINB7, SLC36A1, SMAP1, SRPRA, STX12, TAPT1, TM4SF19, TOMM20, TTL, UAP1, UPP1, WDR1, WNT5B, ZFAND3, ZNHIT6

Column: NIHMS1912771-supplement-2.xlsx-NR2F1-Dep-Downregulated
Caption: 956 genes downregulated by AZA+atRA reprogramming compared with DMSO control in the siScr group (**Table S1**)
Genes (18): ADAM19, CDT1, CREBBP, GATA6, IRS2, KDM6B, KIAA1549L, KMT2D, MDN1, MTSS2, MYO10, NR2F1, NR2F2, NSD1, POLR2A, RNF213, SMAD3, SPEN

Column: NIHMS1912771-supplement-5.xlsx-DHEP_enriched_ROSE_enh-gene_name
Caption: identified 2,296 and 2,950 differential enhancers in T- and D-HEp3 cells, respectively (Figure 2C; **Table S4**)
Genes (885): AAAS, ABCB9, ABCD1, ABHD17B, ABHD17C, ABLIM3, ACD, ACO1, ACOX2, ACP6, ACSF3, ADAM15, ADAMTS12, ADAMTSL1, ADAT1, ADAT3, ADCK2, ADGRE5, ADM, ADPGK, AGK, AHDC1, AHRR, AJM1, AJUBA, AK1, AKAP1, ALDH1B1, ALDH3B1, ALG1, ALG10B, ALG14, AMACR, ANAPC15, ANAPC2, ANKEF1, ANKMY2, ANKRD1, ANKRD10, ANKRD26, ANKRD33B, ANKRD46, ANKS3, ANP32B, ANTKMT, ANTXR1, AOPEP, AP1B1, AP1M2, AP4M1, AP5S1, AP5Z1, APMAP, APOLD1, APRT, ARFGEF3, ARHGEF17, ARHGEF39, ARL2BP, ARMC5, ARMC7, ARNT2, ASAH2B, ASAP3, ASB8, ASCC2, ASL, ATMIN, ATP5MC1, ATP5MC2, ATP5ME, ATP5MF, ATP5MG, ATP6V0D1, ATPAF2, AVEN, B3GALT6, B3GLCT, B3GNT5, BAIAP2, BAZ1B, BBS1, BCAR1, BCL9L, BICD1, BMP4, BOK, BRD3OS, BRIP1, BRMS1, BRPF3, BZW2, C11orf71, C19orf47, C1R, C1S, C1orf159, C21orf58, C2CD2L, C8orf58, CA9, CACNA2D4, CARD10, CARD19, CASP2, CAST, CASTOR1, CATSPER1, CAV1, CAVIN1, CBFB, CCDC152, CCDC157, CCDC32, CCDC9B, CCND1, CD58, CDC25A, CDC26, CDC45, CDCA3, CDH24, CDH4, CDK10, CDK15, CDK20, CDKN1B, CDKN2C, CDT1, CENATAC, CENPN, CENPS, CENPT, CEP78, CEP89, CES2, CFAP119, CFAP410, CFAP68, CFDP1, CFH, CHAC2, CHD4, CHKA, CHMP6, CHN1, CHST12, CILK1, CKLF, CLBA1, CLCF1, CLDN15, CLN6, CLSTN3, CLTCL1, CMC2, CNDP2, COBLL1, COL16A1, COL4A1, COL4A2, COL5A1, COL7A1, COL8A1, COMMD7, COMTD1, COPRS, COQ7, COQ9, COTL1, COX14, COX19, COX4I1, COX7B, CPLX1, CPSF4, CREB3, CREB3L1, CREBZF, CRTC1, CSK, CSKMT, CTCF, CTDSPL, CTNNAL1, CTU2, CUL4B, CXADR, CXXC5, CYB561A3, CYB561D1, CYB5B, CYB5D2, CYP26B1, CYREN, DAB2IP, DAGLA, DCAF12, DCTN3, DDRGK1, DDX28, DDX31, DDX47, DDX51, DEF8, DENND1A, DERPC, DHCR7, DHFR, DHODH, DHRS3, DIS3L, DISP1, DISP2, DNAAF3, DNAAF5, DNAJC11, DNAJC2, DNAJC22, DNAJC25, DNAL1, DNLZ, DPF1, DPF3, DPH7, DRC8, DTNBP1, DUT, DYNC1LI2, DYNLT2B, DYRK1B, E2F2, E2F4, EDC4, EDF1, EDIL3, EEF1AKMT1, EHD1, EI24, EID2B, EIF1AD, EIF3B, EIF5, ELAC1, ELF4, EMC8, EME1, EME2, EMP3, ENC1, ENKD1, EOLA1, EPHA2, EPHB6, EPHX1, EVI2B, EXOG, EXOSC3, EXOSC6, EZH2, F12, F3, FABP5, FADS2, FADS3, FAM13B, FAM171A1, FAM20C, FAM219B, FAM222A, FAM3C, FANCA, FANCC, FAS, FAT4, FBXL14, FBXL15, FBXL17, FBXO43, FBXW5, FEM1A, FEN1, FGFRL1, FIZ1, FLG, FLNC, FNTB, FOXC1, FOXM1, FOXRED2, FTSJ1, FUS, FXN, GADD45B, GALNT10, GAPDH, GAREM1, GARRE1, GATD3, GBA1, GBA2, GET4, GFER, GFOD2, GINS2, GINS3, GINS4, GKAP1, GLG1, GLRX, GLYR1, GMNN, GNB3, GOLGA1, GOLM1, GPAT3, GPD2, GPM6A, GSE1, GSTCD, GTF2IRD2B, GTF3C4, GUSB, GVQW3, H2AJ, H2AX, HAUS5, HIBADH, HIKESHI, HILPDA, HIRA, HKDC1, HMGN2, HMGXB3, HOXB6, HOXC10, HOXD3, HPCAL1, HSBP1, HSP90AA1, HSPA1B, HSPG2, HYLS1, ID1, IER5L, IFFO2, IFIT1, IFITM2, IFRD1, IFT22, IFT46, IGFBP6, IGFLR1, IKBKE, IL17RC, IL18BP, IL4R, INAFM2, INF2, ING3, INPP5E, INPP5J, INTS13, INTS14, INTS5, IPPK, IQCN, IRAK1, IRF1, IRS1, ITFG2, ITGA3, ITGB3BP, JADE2, JMJD8, JRK, KANK2, KARS1, KCTD11, KEAP1, KIAA2013, KIF24, KLF4, KLHDC4, KMT5C, KNSTRN, KRABD4, KRT15, KRT18, KRT7, KRT8, KRT80, LACTB, LAMB3, LBHD1, LBX2, LCAT, LCTL, LDLRAP1, LEF1, LETM2, LFNG, LIF, LIFR, LIMK2, LINS1, LMNB1, LOXL1, LRPAP1, LRRC59, LSM5, LSR, LTBR, LUC7L, LY6K, LYAR, LYSMD4, MAGEB17, MAGEF1, MAGOHB, MAMDC4, MAP3K1, MAP3K14, MAP3K9, MAT2A, MATCAP1, MAVS, MBD3, MBLAC2, MBNL2, MBTPS1, MC1R, MCC, MCCC2, MCM2, MCM7, MCRIP2, MCRS1, MCTS1, MED22, MELK, MELTF, MEPCE, MESD, METTL26, MFAP3L, MGAT5B, MGME1, MICA, MICB, MICOS10, MIEF2, MIF, MKKS, MKNK2, MLF2, MMAB, MOB3C, MOK, MRM2, MRPL1, MRPL11, MRPL16, MRPL20, MRPL27, MRPL38, MRPL40, MRPL41, MRPL51, MRPL52, MRPL57, MRPL58, MRPS2, MRPS22, MRPS33, MRPS34, MRRF, MRTO4, MT1E, MT1X, MTFP1, MTHFS, MVK, MYBL1, MYO18A, MYO5B, MYORG, MZF1, NAA16, NAA35, NAA40, NACC2, NAE1, NANS, NAV2, NBPF1, NCBP2AS2, NDOR1, NDUFA8, NDUFAF8, NDUFB10, NDUFB2, NDUFC1, NDUFV3, NECTIN1, NEK6, NF2, NFATC3, NFIX, NHERF1, NHERF2, NLRX1, NMT2, NNMT, NOL4L, NOL8, NOMO3, NOP56, NPTXR, NQO1, NR2F1, NR6A1, NRGN, NSMF, NT5C, NUBP1, OAS3, OBSL1, OIP5, OLFML2B, ORAI2, ORAI3, OSBPL7, PALLD, PALS1, PARD6A, PARP16, PARP6, PAXX, PCGF5, PCLAF, PCNA, PCNT, PDCD7, PDE2A, PDGFA, PDK2, PDPR, PDRG1, PDSS1, PEX12, PFKFB4, PGBD1, PGP, PGRMC1, PHAF1, PHF19, PHLDA2, PHLPP2, PHPT1, PIERCE1, PIEZO1, PILRB, PINX1, PIR, PKM, PKP3, PLA2G15, PLEKHG4, PLEKHN1, PLK2, PLOD1, PLOD3, PLP2, PLS1, PLXNB3, PMEPA1, PMPCA, PNPLA3, PNPO, POLD2, POLE3, POLR2C, POLR2J, POLR2L, POLR3B, POM121C, POP1, POP4, PORCN, POU3F2, PPARG, PPCDC, PPIA, PPIF, PPIP5K1, PRAG1, PRICKLE1, PRKAR1B, PRKCA, PRMT7, PRPF4, PRR7, PSKH1, PSMB10, PSMD5, PSPC1, PSRC1, PTCH1, PTGES2, PTPMT1, PTS, PTTG1IP, PYCR3, QSOX2, RAB36, RABIF, RABL6, RAD23B, RAD51C, RANBP10, RASGRF1, RASSF4, RASSF5, RBM14, RBM3, RCC1L, RDH13, REX1BD, RFWD3, RFX7, RGP1, RGS20, RHOBTB3, RIDA, RIPK1, RMDN3, RMI1, RNASEH2B, RNASEH2C, RNF166, RNF8, RPA3, RPGRIP1L, RPL13, RPL35, RPL7A, RPP25L, RPP40, RPS27L, RPS6KA1, RPS6KB1, RPS6KB2, RPUSD1, RPUSD2, RRBP1, RRP15, RRS1, RTL8C, RXRA, S100A10, S1PR1, SAPCD2, SCAI, SCCPDH, SCRIB, SDSL, SEC11A, SEC14L1, SEMA3B, SEMA6B, SENP1, SEPTIN9, SERPINA1, SERPINB1, SERPINB6, SETD9, SFXN2, SH3RF2, SH3TC2, SHB, SHMT1, SIGMAR1, SIVA1, SIX1, SKA2, SLC11A2, SLC16A5, SLC19A1, SLC25A15, SLC25A42, SLC2A11, SLC35E4, SLC37A2, SLC37A4, SLC38A10, SLC39A3, SLC4A2, SLC61A1, SLC7A6, SLC9A3, SLX4IP, SMAGP, SMARCB1, SMC1A, SMIM10L1, SNAPC1, SNAPC4, SNRNP25, SNX5, SOX9, SPA17, SPACA9, SPAG1, SPAG4, SPATA33, SPIN1, SPIRE2, SPOP, SREBF1, SRSF2, STEEP1, STK36, STK38, STRA6, STRBP, STS, STX18, SUGP2, SULT1A3, SURF2, SURF6, SUV39H1, SYDE1, SYNPO, SYT1, SYTL2, TACO1, TAF1C, TARBP2, TARS1, TBC1D24, TBC1D3D, TCF25, TCHP, TELO2, TFAM, TFDP1, TGFB2, TGM2, THAP10, THAP12, THAP7, THBS1, TICRR, TIGD1, TIGD5, TIMM8B, TIMP2, TIPIN, TK2, TKFC, TKT, TLCD4, TLE1, TLE4, TLR3, TMEM106C, TMEM129, TMEM185A, TMEM192, TMEM201, TMEM203, TMEM208, TMEM218, TMEM63A, TMEM65, TNS2, TNS3, TOM1L2, TOMM40, TOR2A, TOR4A, TPI1, TPM1, TPRN, TRA2A, TRAF1, TRAF2, TRAPPC2L, TREX1, TRIB2, TRIM25, TRIM56, TRIOBP, TRMO, TRMT61A, TSC22D2, TSLIG3C, TSPOAP1, TST, TTC12, TUBB3, TUBB4B, TUG1, TXN, TXNL4B, TXNRD2, TZMP1, UACA, UAP1L1, UBAC1, UBE2E3, UBXN11, UNC13D, UNC93B1, UNG, UPF3B, UQCC2, UQCC3, UQCC4, UQCR10, UQCRQ, URGCP, USP10, USP38, USP5, UTP14A, UTP4, VAMP1, VAV2, VDR, VPS18, WDR5, WDR73, WDR76, WDR90, XPA, XRCC3, YARS2, YDJC, YY2, ZBED3, ZBED8, ZBTB20, ZBTB26, ZBTB34, ZC3H18, ZC3H4, ZCCHC24, ZDHHC7, ZFP41, ZGRF1, ZMIZ1, ZMYND19, ZNF114, ZNF175, ZNF180, ZNF189, ZNF248, ZNF276, ZNF30, ZNF319, ZNF324, ZNF365, ZNF384, ZNF391, ZNF480, ZNF500, ZNF544, ZNF580, ZNF599, ZNF618, ZNF629, ZNF703, ZNF768, ZNF771, ZNF778, ZNF787, ZNF789, ZNG1F, ZNRF1, ZSCAN20, ZSCAN31, ZSCAN9
